Paper: PMC10791745
Gene lists read by software from the paper's tables and supplementary files (Rummagene). Names were converted to human gene symbols, whatever the organism studied; row order is not kept.

Column: 41598_2024_Article_51392.nxml-Table_2-Formulae
Genes (10): ATP5PF F10 F11 F12 F2 F3 F5 F7 F8 F9
